Paper: PMC5419478
Source: Rummagene, which extracts columns of genes from supplementary tables. Genes are given as human symbols even where the study used another organism, and not in the table's order.

Column: 33.nxml--Human_homolog
Caption: ride” on the centrosome or its associated MTs or that they really functioned there (**Table 1**)  List of proteins discussed in the textCEP295STILAURORA ACEP152CEP135NineinGTL3/CFAP20/hBug22CENTROBINCEP290CHIBBYCDK5RAP2CP110????CEP131PCNTCEP192TACC3KIF2A?MKS complexXMAP215PLK4POC1PLK1ROOTLETINCPAPSAS-6MCPH2
Genes (16): CCP110, CDK5RAP2, CEP131, CEP135, CEP152, CEP192, CEP290, CEP295, CPAP, PCNT, PLK1, PLK4, SASS6, STIL, TACC3, WDR62
